Paper: PMC12875865
Source: Rummagene, which extracts columns of genes from supplementary tables. Genes are given as human symbols even where the study used another organism, and not in the table's order.

Column: 41375_2025_2823_MOESM1_ESM.docx-1-Gene
Genes (15): ASXL1, BCOR, BCORL1, CBL, DNMT3A, EZH2, IDH1, IDH2, JAK2, PPM1D, SF3B1, SRSF2, TET2, TP53, U2AF1

Column: 41375_2025_2823_MOESM1_ESM.docx-1-Gene_1
Genes (15): ATM, BRCC3, CALR, CEBPA, CHEK2, CSF3R, GNAS, GNB1, KRAS, MYD88, NRAS, RAD21, STAG2, STAT3, WT1

Column: 41375_2025_2823_MOESM1_ESM.docx-1-Gene_2
Genes (15): BRAF, ETV6, FLT3, GATA1, GATA2, KIT, MPL, NF1, NOTCH1, NPM1, PHF6, PTPN11, RUNX1, SETBP1, XPO1

Column: 41375_2025_2823_MOESM2_ESM.xlsx-putative_variants-Gene
Genes (34): ASXL1, ATM, BCOR, BCORL1, BRCC3, CALR, CBL, CHEK2, DNMT3A, ETV6, EZH2, GATA2, GNAS, GNB1, IDH1, IDH2, KRAS, MYD88, NF1, NOTCH1, NRAS, PHF6, PPM1D, PTPN11, RAD21, RUNX1, SETBP1, SF3B1, STAG2, STAT3, TET2, TP53, U2AF1, WT1
